Source: Rummagene, which extracts columns of genes from supplementary tables. Genes are given as human symbols even where the study used another organism, and not in the table's order.

Genes (200): ABI3BP ACTA2 ADAM12 ANPEP APLP1 AREG BASP1 BDNF BGN BMP1 CADM1 CALD1 CALU CAP2 CAPG CCN1 CCN2 CD44 CD59 CDH11 CDH2 CDH6 COL11A1 COL12A1 COL16A1 COL1A1 COL1A2 COL3A1 COL4A1 COL4A2 COL5A1 COL5A2 COL5A3 COL6A2 COL6A3 COL7A1 COL8A2 COLGALT1 COMP COPA CRLF1 CTHRC1 CXCL1 CXCL12 CXCL6 CXCL8 DAB2 DCN DKK1 DPYSL3 DST ECM1 ECM2 EDIL3 EFEMP2 ELN EMP3 ENO2 FAP FAS FBLN1 FBLN2 FBLN5 FBN1 FBN2 FERMT2 FGF2 FLNA FMOD FN1 FOXC2 FSTL1 FSTL3 FUCA1 FZD8 GADD45A GADD45B GAS1 GEM GJA1 GLIPR1 GPC1 GPX7 GREM1 HTRA1 ID2 IGFBP2 IGFBP3 IGFBP4 IL15 IL32 IL6 INHBA ITGA2 ITGA5 ITGAV ITGB1 ITGB3 ITGB5 JUN LAMA1 LAMA2 LAMA3 LAMC1 LAMC2 LGALS1 LOX LOXL1 LOXL2 LRP1 LRRC15 LUM MAGEE1 MATN2 MATN3 MCM7 MEST MFAP5 MGP MMP1 MMP14 MMP2 MMP3 MSX1 MXRA5 MYL9 MYLK NID2 NNMT NOTCH2 NT5E NTM OXTR P3H1 PCOLCE PCOLCE2 PDGFRB PDLIM4 PFN2 PLAUR PLOD1 PLOD2 PLOD3 PMEPA1 PMP22 POSTN PPIB PRRX1 PRSS2 PTHLH PTX3 PVR QSOX1 RGS4 RHOB SAT1 SCG2 SDC1 SDC4 SERPINE1 SERPINE2 SERPINH1 SFRP1 SFRP4 SGCB SGCD SGCG SLC6A8 SLIT2 SLIT3 SNAI2 SNTB1 SPARC SPOCK1 SPP1 TAGLN TFPI2 TGFB1 TGFBI TGFBR3 TGM2 THBS1 THBS2 THY1 TIMP1 TIMP3 TNC TNFAIP3 TNFRSF11B TNFRSF12A TPM1 TPM2 TPM4 VCAM1 VCAN VEGFA VEGFC VIM WIPF1 WNT5A
Column: Table_2.xlsx-Sheet1-EMT-related_genes
Caption: We downloaded 200 EMT-related genes from the Molecular Signatures Database (MSigDB) (http://www.gseamsigdb.org/gsea/msigdb/cards/HALLMARK_EPITHELIAL_MESENCHYMAL_TRANSITION.html) ( **Supplementary Table S2**)  200 EMT-related genes included in this study  Click here for additional data file

Genes (70): ADAM12 ADAMTS12 ADAMTS16 ADIPOQ AEBP1 ANXA10 APCDD1L ARSI BGN CCDC80 CCN2 CCN4 CCN5 CDH11 CMKLR2 CNTN1 COL11A1 COL1A1 COL1A2 COL3A1 COL5A1 COL5A2 COL6A1 COL6A2 COL6A3 COL8A1 COMP CPXM1 CPXM2 CTHRC1 CTSK DCN DPT EFEMP1 FAM180A FAP FBN1 FN1 FNDC1 GAS1 GFPT2 GUCA1A GXYLT2 HS3ST3A1 IGFL2 ISLR ITGA11 ITGBL1 KANK4 LRRC15 LUM MFAP5 OGN OLFML3 OMD PODN PTGER3 PTGIS SFRP2 SFRP4 SGCD SYNDIG1 TENM3 TIMP2 TNC TNFAIP6 TOX3 TWIST2 VCAN ZNF469
Column: Table_8.xlsx-Sheet1-The_univariate_prognostic_values_of_the_70_EMT-related_genes
Caption: helped us further screen 70 genes related to prognosis from these 161 DEGs ( **Supplementary Table S8**)  The univariate prognostic values of the 70 EMT-related genes  Click here for additional data file

Genes (22): ADORA2A BTLA CD200 CD200R1 CD274 CD276 CD80 CD86 CEACAM1 CTLA4 HAVCR2 IDO1 KIR3DL1 LAG3 LAIR1 LGALS3 NECTIN2 PDCD1 PVR TIGIT VSIR VTCN1
Column: Table_4.xlsx-ICI_genes-Official_symbol; Table_13.xlsx-ICI_genes-Unnamed_1
Caption: (DCs), macrophages, natural killer (NK) cells and type 1 T helper (Th1) cells ( **Supplementary Table S4**)  22 ICI genes, 18 TIS genes and effector genes of immune cells, separately  Click here for additional data file

Genes (18): CCL5 CD27 CD274 CD276 CD8A CMKLR1 CXCL9 CXCR6 HLA-DQA1 HLA-DRB1 HLA-E IDO1 LAG3 NKG7 PDCD1LG2 PSMB10 STAT1 TIGIT
Column: Table_4.xlsx-TIS_genes-Official_symbol; Table_13.xlsx-TIS_genes-Unnamed_1

Genes (35): C1QA C1QB CCL4 CCL5 CD8A CD8B CLEC5A CRTAM CSF1R CTLA4 CXCL10 CXCR3 CYBB FGL2 FLT3LG GZMA GZMB GZMM IFNG IL21R IL7R LILRA2 LILRB4 MARCO MMP8 MS4A6A NCR1 PRF1 PRR5L SIGLEC1 SLAMF1 SLAMF8 SLC15A3 SPON2 TBX21
Column: Table_4.xlsx-effector_genes-Official_symbol

Genes (767): ABAT ABCA1 ABCB1 ABCD1 ABHD3 ABTB1 ACADM ACAP1 ACP5 ACTG1 ACTN4 ACTR3 ADA2 ADAM12 ADAM28 ADAM8 ADAMTS12 ADAMTS3 ADCY9 ADGRE1 ADGRE3 ADRM1 AHCYL1 AHCYL2 AHNAK AHSA1 AICDA AIF1 AIM2 AKNA AKR7A3 AKT3 ALCAM ALDH1A2 ALDH3A2 ALDH9A1 ALOX15 AMPD2 AMT ANK1 ANKRD22 ANXA5 APOBEC3A APOL3 AQP3 AQP9 ARHGAP10 ARHGAP15 ARHGAP25 ARL1 ASB2 ASGR1 ASGR2 ATIC ATM ATP10D ATP5F1A ATP5F1B ATP5MG ATP6V1A ATP6V1B2 AXL B3GALNT1 B3GALT2 B3GAT1 BACH2 BASP1 BBS12 BCL11B BCL2 BCL2L1 BCL6 BIRC3 BIRC5 BLK BMI1 BRIP1 BST1 BST2 BTN2A2 BTN3A2 BTNL8 BZW2 C1GALT1C1 C1QB C1QC C1orf162 C1orf54 C2CD4A C2CD4B C3AR1 C5AR2 C5orf15 CA2 CALD1 CAMTA1 CAPG CAPZA1 CARD8 CASP3 CASP5 CASQ1 CAVIN2 CBX6 CCDC88A CCL1 CCL13 CCL14 CCL18 CCL20 CCL21 CCL23 CCL26 CCL3L1 CCL3L3 CCL4 CCL5 CCNA1 CCNA2 CCNB1 CCR2 CCR5 CCR7 CCR9 CCT6B CD101 CD109 CD14 CD151 CD160 CD180 CD19 CD1D CD2 CD200 CD207 CD209 CD22 CD27 CD300E CD300LB CD300LF CD302 CD33 CD36 CD37 CD38 CD3D CD3E CD3G CD4 CD40 CD47 CD48 CD52 CD53 CD55 CD59 CD6 CD63 CD68 CD69 CD7 CD70 CD72 CD79B CD83 CD84 CD86 CD8A CD96 CDA CDC25C CDC5L CDC7 CDH2 CDH3 CDHR1 CDK5 CDK5R1 CDKN3 CEACAM3 CEACAM8 CEBPA CENPF CETN3 CFHR3 CFL1 CFLAR CFP CHRM3 CHST12 CHST15 CLCN5 CLEC10A CLEC17A CLEC1A CLEC4A CLEC4C CLEC5A CLEC7A CLEC9A CLIC2 CLIC3 CLTB CMA1 CMKLR1 CNPY3 CNPY4 CNR1 CNR2 COL23A1 COL4A1 COL4A4 COL5A3 COX7A2L CPA3 CPM CR2 CREB1 CREB3L4 CREB5 CRTAM CRTC2 CRTC3 CRYBB1 CSE1L CSF1 CSF1R CSF2 CSF2RA CSF3R CSNK2A2 CSRP2 CSTA CSTB CTBS CTPS1 CTSD CTSG CTSS CTSZ CXCL1 CXCR1 CXCR2 CXCR4 CXCR6 CYBB CYLD CYP27A1 CYP27B1 CYRIA CYTH1 DAB1 DAB2 DACH1 DAPK1 DAPK2 DAPP1 DARS1 DAXX DAZAP2 DBNL DCAF12 DDX17 DDX55 DEPDC5 DGKH DHFR DLC1 DLEU7 DLL4 DNAJC12 DOC2B DOCK9 DPP4 DPYD DRC2 DUSP14 DUSP2 DUSP6 DYNLL1 DYRK2 EGR3 EIF1 EIF3M EIF4A1 ELMO2 ELMOD3 EMP1 EMP3 ENC1 ENG ENPP1 ENTPD5 ERBB3 ESCO2 ETS1 EVI5 EXO1 EXOC6 EXOSC9 EZH2 F11R F12 F13A1 FABP1 FABP5 FADD FASLG FBXO30 FCAR FCER1A FCER1G FCGR1A FCGR2A FCGR2B FCGR2C FCGR3A FCGR3B FCN1 FCRL1 FCRL2 FCRL3 FCRL4 FCRL5 FCRL6 FCRLA FERMT3 FES FFAR2 FGF18 FGF2 FGF7 FKBP4 FLT3LG FN1 FOSB FOSL1 FOXP3 FPR1 FPR2 FRAT2 FRMD4A FST FSTL1 FTL FUCA1 FURIN FUT4 FUT5 FYN FZD2 FZR1 GAB3 GABARAP GASK1B GATA2 GATA3 GATM GBP3 GDE1 GEMIN6 GFPT2 GIPR GLIPR1 GLS2 GLUD1 GM2A GMPR GNAI1 GNG7 GNLY GPR137B GPR18 GPR183 GPR25 GPR27 GPR65 GPRC5C GPSM3 GPT2 GPX1 GRB2 GREM2 GRIN1 GSS GSTA4 GUSB GZMA GZMH GZMK GZMM HAL HAPLN3 HAVCR1 HDAC9 HDC HDGFL2 HELLS HEY1 HIGD1A HIVEP2 HK3 HLA-DMB HLA-DOB HLA-DPA1 HLA-DPB1 HLA-DQA1 HLA-DQA2 HLA-E HNMT HOXA1 HRH1 HS2ST1 HS3ST1 HSD11B1 HSPA4 HSPA6 HSPB6 HTR2B HUNK HVCN1 IARS1 ICAM2 ICAM3 IDH3A IFI16 IFITM2 IFT80 IGF1 IGF2 IGFBP5 IGSF6 IKZF1 IL10RB IL12A IL17A IL17C IL17F IL17RA IL17RC IL17RE IL18BP IL1RN IL21R IL23A IL26 IL2RB IL32 IL34 IL3RA IL4R IL5RA ILDR1 INKA2 INPP5F IRAG2 IRF1 ISM2 ITGA2B ITGA4 ITGA9 ITGAL ITGAM ITGB1 ITGB2 ITGB4 ITIH2 ITK IVNS1ABP KANK2 KDM4C KIF11 KIR2DL1 KIR2DL2 KIR2DL3 KIR2DS1 KIR2DS2 KIR2DS4 KIR2DS5 KIR3DL1 KIR3DL2 KIRREL3 KLF5 KLHL21 KLHL7 KLRC1 KLRF1 KLRG1 KNTC1 KRT23 KRT80 KRT86 L1CAM LAIR2 LAMC1 LAMP2 LAMP3 LCK LCORL LDB3 LGALS1 LGMN LILRA5 LILRB5 LIME1 LIPA LMNB1 LONRF3 LRP1 LRRC32 LRRC42 LSP1 LST1 LTC4S LTK MAGED1 MAK MAN1B1 MAPK7 MARCKSL1 MARCO MBP MC5R MDH1 METRNL METTL21A MFAP3L MGAM MICA MICAL3 MICB MINPP1 MLST8 MMD MMP12 MMP15 MMP25 MNDA MOCOS MPL MPZL1 MRC1 MS4A1 MS4A2 MS4A6A MSRB1 MYC MYL6B NAA16 NCAM1 NCF1 NCOA4 NCR1 NCR2 NDUFB9 NEFL NFATC2IP NFKBIA NIBAN3 NKG7 NME8 NOL11 NOS2 NOTCH3 NPL NR4A3 NRP1 NRP2 NTRK1 NUCB2 NUF2 OFD1 OGT OSBPL1A P2RX5 P2RY10 P2RY14 PARVG PDCD1 PDCD1LG2 PDCD6 PDE4B PDE6C PDGFRL PDIA4 PDPN PELO PGGHG PHLDA1 PHRF1 PIK3IP1 PILRA PKD2L2 PKM PLA2G4A PLAU PLEK PNOC PNPLA6 PORCN PQBP1 PRC1 PRDX1 PROK2 PRSS23 PSAP PSAT1 PSMC4 PTGDR2 PTGER2 PTGES2 PTGIR PTGS1 PTGS2 PTRH2 RAB1A RAB27B RAB38 RAE1 RAET1E RALB RARA RBMS3 RCSD1 RDX REPS1 RETNLB RETREG1 RGS1 RGS16 RHOA RNASE2 RNASE3 RNF125 RNF128 RNF141 RPL37A RPS24 RPS7 RPS9 RRAGD RRP12 RTKN2 RUBCN RUNX2 RYR1 S100A12 S100A4 S100A8 S100A9 SAMSN1 SAV1 SCG2 SDCBP SEC14L1 SELE SELL SELP SERTAD2 SETD7 SFXN3 SH2D6 SH3KBP1 SIGLEC1 SIGLEC10 SIGLEC14 SIGLEC5 SIGLEC6 SIGLEC7 SIGLEC8 SIGLEC9 SIK1 SIRPA SIRPG SIT1 SKAP1 SLA SLAMF9 SLC15A3 SLC18A2 SLC25A37 SLC35B3 SLC6A4 SLC7A7 SMAD4 SMCO4 SNURF SORL1 SOX5 SP100 SPCS3 SPIB SPP1 SRA1 ST3GAL6 ST8SIA4 STAB1 STAC STAP1 STAT5A STAT5B STEAP4 STX4 SYNM TACSTD2 TAGAP TAL1 TBX21 TCL1A TEX264 TFEC THBD THUMPD2 TIGIT TIMM13 TIPIN TLR8 TLR9 TMBIM6 TMED2 TMPRSS3 TNFAIP2 TNFRSF10C TNFRSF11A TNFRSF17 TNFRSF1A TNFRSF6B TNFSF14 TNIP2 TOGARAM2 TOX4 TPK1 TRADD TRAF1 TRAF3IP2 TRAT1 TREM1 TREM2 TREML1 TREML4 TRIB2 TSLP TXNIP TYRO3 UBA52 UBASH3A UBD ULBP1 UPK3A UPP1 UQCRB USP9Y VCAM1 VIM VNN1 VNN2 WIPF1 WNT5B XPO6 XRCC6 YBX2 ZAP70 ZCCHC2 ZCRB1 ZEB2
Column: Table_3.xlsx-Sheet1-The_gene_set_for_calculating_immune_cells_in_the_TIME_using_the_ssGSEA_algorithm
Caption: in TIME, and the gene set for individual immune cells calculating was collected in **Supplementary Table S3**  The gene set for calculating immune cells in the TIME using the ssGSEA algorithm  Click here for additional data file

Genes (160): ACTA2 ACTC1 ACTG2 ADAM12 ADAMTS12 ADAMTS16 ADAMTS2 ADGRD1 ADIPOQ ADRB3 AEBP1 ANXA10 APCDD1L ARSI ASB5 ASPN BGN BHMT BNC2 C5orf46 C7 CADM3 CAMK2A CASQ2 CCDC80 CCL11 CCL21 CCN2 CCN4 CCN5 CD163 CDH11 CHI3L1 CHRDL1 CHRDL2 CILP CLCA4 CMKLR2 CNN1 CNTN1 COL10A1 COL11A1 COL1A1 COL1A2 COL3A1 COL5A1 COL5A2 COL6A1 COL6A2 COL6A3 COL8A1 COLEC12 COMP CPXM1 CPXM2 CSDC2 CTHRC1 CTSG CTSK DCN DES DPT EFEMP1 EMILIN1 EPYC FAM180A FAP FBLN2 FBN1 FGF10 FGF7 FIBIN FLNC FN1 FNDC1 GALNT17 GAS1 GATA5 GFPT2 GPC6 GREM1 GUCA1A GXYLT2 HAND1 HAND2 HAS1 HPSE2 HS3ST3A1 HS6ST3 HSPB6 HSPB7 HTR2A HTRA3 IGFL2 IGLL5 INHBA ISLR ITGA11 ITGBL1 KANK4 KIAA1755 KLF17 LEFTY2 LMOD1 LRRC15 LUM MEOX2 MFAP4 MFAP5 MMP11 MMP2 MYH11 MYL9 NNMT OGN OLFML3 OMD PCP4 PDLIM3 PDZRN4 PLA2G5 PLN PLPP4 PODN POSTN PRELP PRRX1 PRUNE2 PTGER3 PTGIS RAMP1 RARRES2 RFLNA ROR2 RSPO2 RSPO3 SCRG1 SFRP1 SFRP2 SFRP4 SGCD SHISAL1 SPON1 SSC5D SULF1 SYNDIG1 TAGLN TENM3 THBS2 TIMP2 TNC TNFAIP6 TOX3 TWIST2 VCAN WNT2 WT1 XIRP1 XPNPEP2 ZNF469
Column: Table_7.xlsx-Sheet1-161_DEGs_between_EMT_cluster_1_and_cluster_2_using_the_limma_R_package
Caption: were screened out between the two EMT clusters using the “limma” R package ( **Supplementary Table S7**)  161 DEGs between EMT cluster 1 and cluster 2 using the “limma” R package  Click here for additional data file

Paper: PMC9540509
